Source: Rummagene, which extracts columns of genes from supplementary tables. Genes are given as human symbols even where the study used another organism, and not in the table's order.

Genes (11): ARHGDIA ARHGDIB ARHGDIG CDC42 GAPDH RAC1 RAC2 RAC3 RHOA RHOC RHOG
Column: qiae150.nxml--Gene

Paper: PMC11599123
